Paper: PMC12451129
Source: Rummagene, which extracts columns of genes from supplementary tables. Genes are given as human symbols even where the study used another organism, and not in the table's order.

Column: OpenVetJ-15-6-2861.nxml-Table_1-Gene; OpenVetJ-15-6-2861.nxml-Table_2-Gene_s; OpenVetJ-15-6-2861.nxml-Table_3-Gene_s
Genes (6): HSP90AB1, HSPB8, HSP90AA1, HSPA1A, HSPD1, HSPE1
